Paper: PMC7506058
Gene lists read by software from the paper's tables and supplementary files (Rummagene). Names were converted to human gene symbols, whatever the organism studied; row order is not kept.

Column: DataSheet_1.xlsx-Schedule_3-Gene_symbol
Caption: of 161 known ingredients in PG were collected, and specific information is presented in **Schedule 1**  Click here for additional data file
Genes (497): BTK GUSB ALOX5 GSK3B LAP3 CCND2 GABRG2 MMP9 CDK4 SELP TUBB1 IGF1R ATAT1 PPARA CYP1A1 IL6 PRKCA ALK PCNA ADRA2A CBR3 AMY1A GRB2 GLUL PIM2 CA9 TNF PBRM1 FABP1 VCAM1 ACE ODC1 MC5R IFNG PRKACA SMAD2 CYP2C9 GABRB2 S100P F7 FABP5 KCNB1 ST14 ALOX12 MTOR THRB PIP4K2A IKBKG SLC6A2 HK1 CA14 TYR NCOA2 SERPINA6 HDAC4 CISD1 CA7 RORC TBXAS1 CDC25A CTRB1 FABP3 ITGB6 CYBB TACR2 SNCA SCN5A FGF2 ERBB2 GSTP1 IMPDH2 IGFBP2 PTPN2 RIGI CCNE1 PTPRS SLC6A3 TYMS VRK2 TNNI3 RORB OXSR1 PTGDR2 HDAC8 FOS FABP2 CDKN1A RARG TERT DPP4 ALDH1A1 HIF1AN DBF4 OPRM1 ACACA CTSG AKR1B10 SLC5A5 FNTB PPARG CCNB3 HSPB1 NCOA6 HBB CASP1 MMP3 GABRQ FABP4 NMUR2 GPR35 GNB1 DIO1 CASP9 HDAC1 PLG HSD17B2 MAPK1 PRKCH RORA CASP8 TNFRSF10B PTPN11 E2F1 CYP2C19 CMA1 CCND1 GPBAR1 CSNK2B CA5B RARA IMPDH1 CA3 FAAH G6PC1 PLAU GABRD AKR1B1 RUNX1T1 SRD5A2 CES2 BCL9 CA6 PTGES2 KDM2A ATAD5 SLC2A4 SYK TNKS MC1R CHRM1 NR1I2 ECE1 SIGMAR1 CA2 PIM1 NMRK1 CA1 DDOST CTBP2 GRK6 SELE GNAI1 BCL2L1 PARP1 ALDH2 BCL2 ESR1 CD38 CHRM2 ADORA2A HTR2B HMOX1 PTGER1 FGF1 PLA2G4A GABRA1 GABRA5 AURKA SMAD3 SENP6 CSNK2A1 HSD11B2 MET F3 MAPK3 MC4R ADRB2 RXRG PTPRF SIAE GAA ESRRA SERPINE1 ENPP2 HIF1A TDP1 CLK3 RRM1 RXRB KCNK10 F13A1 BAZ2B TNNT2 HCK TOP2A NR3C2 HK2 IL10 F9 SIRT1 PTPRA JUN MS4A2 ABCG2 NGFR ABCC1 ESR2 CYP2D6 GRIA4 CYP1A2 CD40LG F2 XDH GABBR1 PSEN2 CYP3A4 ACHE HSD17B1 CASP7 CDK2 TLR1 KDM4E SENP8 CPSF4 NR0B1 MCL1 ITGB5 AR NFKB1 SENP7 NFKBIA DNMT3B CYP19A1 CD81 RELA ALG5 SMN2 DAPK1 GSTO1 ANXA1 ALOX15B ALOX15 PIK3CG WRN CA12 ALPI CD3E FPGS HDAC6 NFKB2 ADCY2 CSNK1G2 RNASEL AAGAB PREP MMP13 POLH GABRE DRD2 FDFT1 ARSB CTDSP1 MPI LGALS3 PPARD NOX4 FFAR4 CFTR POLI ADRA1A GABRG1 MAG RGS18 MMP12 ERN1 PTPN6 ANXA3 PSIP1 MAOB GABRP HSP90AB1 TTR CYP51A1 MATK CCNB2 MDM2 GABRA4 CPSF3 MAPK14 FCER2 PTGS1 PRSS3 VWF HPSE DAPK3 MMP2 PGR BIRC5 PAK5 CA13 PTGES NR1H4 RPS6KA3 HAS2 NR1I3 BLM HMGCR NQO2 CLPP MKNK2 IL13 FES HDAC9 LTB4R OPRD1 LTA4H CASP6 CDC25B GLO1 FBP1 ICAM1 NFAT5 CA4 AMPD3 HTRA1 RAC1 PRKCE GABRA2 CYP26A1 PAFAH1B3 KMO HDAC5 IL4 FXN CDK5 MAPT CLK1 CDK1 SLPI NR2C2 ADRA1B AKR1C3 ITGB3 POLK ITGAV CSNK2A2 DRD3 HDAC11 GPR34 ARG1 PTGER4 GEM CDC42 CYP17A1 HDAC2 CCKBR TRPA1 AZGP1 ADAM17 GRM2 PSMD3 RAPGEF3 PRKN GABRB1 HSP90AA1 EWSR1 AHSA1 EEF1E1 CDK6 GLS NR3C1 SLC13A5 PDE5A PTPN22 POLB ADORA2B FEN1 MMP8 HNF4A CNR1 OPRK1 BRCA1 PTGER2 GSTT2 ABCB1 CA5A S100A6 PERM1 ADORA1 EPHB2 PLA2G1B GABRB3 ADRA2B NOS3 ADAM10 RGS12 TPMT TP73 CHFR GSTM1 ALOX5AP RARB ADRA2C GFER RACGAP1 PRSS1 ITGA2B INSR PTGS2 RGS6 APC GART FN1 HPGD CD1B MAPK8 FNTA NR1H3 DGKA RBP4 DHFR PDE4D STK16 NUF2 ACP1 NPSR1 G6PD SLC16A1 VDR ABL2 IL1B CD22 GABRG3 APP SCD AKR1C4 BAD FLT3 PPP3CA KLK1 MMP1 AMY2A IKBKB HDAC7 FFAR1 F10 NFE2L2 GABRA6 TNNC1 CCNB1 FOLR1 TLR9 SHBG HSD11B1 TOP1 FXYD2 GABRA3 GRIK1 GSK3A GSTM2 MAOA NOS2 ADORA3 TMPRSS11D NPC1L1 CYP26B1 HCAR2 PTK2B CDC7 BACE1 IL2 MME BAX EP300 PTGIR CFLAR FOLH1 KCNA3 TNKS2 HDAC10 PTPN1 CYP1B1 GLI3 HDAC3 AHR SCN2A KDM4A

Column: DataSheet_1.xlsx-Schedule_4-Gene_symbol
Caption: of 161 known ingredients in PG were collected, and specific information is presented in **Schedule 1**  Click here for additional data file
Genes (788): KRAS DRC4 DDX1 PTGS1 SKP2 FLT1 TFF3 IFNGR1 SELL APAF1 TCL1A FUT3 GRP PIK3CA CHEK1 CACNA1C TRAF3 SYP F2RL1 AKT2 DNMT1 ERCC2 CDKN2B MS4A2 TUBA4B IL7R CTAG1B MUC4 EPB41L3 TACR1 HP PTPRC MMP1 NPTX1 MMP3 VEGFC NOS3 MAPK3 ZNF793 CD69 PHRF1 DNAAF1 MMP9 ALB NPM1 MAP3K8 HSP90AA1 IGFBP3 CFAP298 FCGR3B RBM38 AKR1B10 DHFR CCR8 TAPBP COL18A1 ABCB1 DHDH CD1D GC CNR1 ARSH TLR4 ZNF17 STAT5B WFDC2 TP63 XIAP MVP CD1B PARP1 MYEF2 CIMIP1 TCF3 CD274 TRPV1 MCTP2 NHEJ1 CASP9 JUN MMP7 BAK1 PPP1R15A CYSLTR1 ALOX5 VAV1 SERPINB3 PPP1R15B CDH2 PTGDS CR2 XRCC1 HRAS RFXANK KDELR1 TRIM29 PRKCD CCL2 CXCL11 TMEM80 FCER2 ASCL1 XRCC3 CHRNA7 GATA4 PTGS2 ATF6 SAA4 CHGA LCN2 CEBPB FLT4 BCL11B CCL26 CDK1 APTX IL15 PDE4D BMP6 CD3D TLR9 HSP90AB1 LTA4H AHR CYP2C19 NMBR IKBKB PRKCA CXCR4 FEV CD1A CXorf65 ZMYND10 CSN1S1 KRT7 SCNN1G RNF168 ADRB2 CD1C MUC5B EGF ANXA2 NPSR1 LRBA ADAM33 PLCG2 ENO2 SMPD1 LTB LAT IL2RB RNASE3 MYCL HNMT MAT2A IL18R1 ODC1 BPIFA1 PRB4 IL1B IFNA2 SERPINB4 PRTN3 IL17A FPR1 VWF CTSB KLK1 MAOA CFLAR CCL11 MMP12 MDC1 F2 ITGB1 CXCL10 SERPINA1 AREG PHKA2 SLC26A9 PITRM1 LIF CXCR1 CAV1 NQO1 SRC GRPR CTLA4 IL17RA HGF VIPR1 EPX CD19 LTF SLC67A1 AHSG WRN PLG PTGDR CXCL8 IL16 CCNB1 TGFB3 CEL ELANE CHAT CDCA7L ERCC6 IL21R NR3C1 IL9 IL10 HNRNPA2B1 ADCYAP1R1 GALNS IL33 IDS CARMIL2 FLNA CCL7 RNF8 ERBB4 PRDM2 TFF1 CACNA2D1 PLAU PDGFRB KIT TTR THBD SFTPB TUG1 CCR6 KAT2A CD27 TNFSF13 DNAAF5 PTGDR2 FGF2 PRKCI SLC26A5 OPRK1 RPLP2 SOCS3 GGT1 HSPG2 GADD45A IFNB1 CD79A SERPINE1 VCP TF STAT3 CADM1 AICDA CTNND1 APEX1 TFAP2A RB1 CDH1 MXRA5 TCF7 APOE MMP2 VEGFD HIF1A CCL13 TIMP3 ST3GAL4 CLCA1 GABPA LRRC8A ATP4A PRG2 ICAM1 MAGEA1 ESR2 IFNG IQANK1 ERCC5 NOTCH1 DEFB1 FZD8 PTHLH BRAF MYH7 CSMD1 TGFB2 PPIA IGLL1 BIRC2 BAX GSTM1 CD70 CD163 CD3G CHRM3 COL2A1 NKX2-1 CD44 TNFSF12 MYC ADA CD1E FCRLB CHKB NLRP12 LCN1 TAP2 KLRC1 TKT HBEGF MS4A1 FOXO3 NBN ATR NMB ALOX15 SFTPD CDKN1B HDGF ORAI1 ICAM3 RNASE2 CXCL9 SERPINA7 AP2A2 CCL22 GP5 LCK MGP ELAVL4 VIPR2 PLAT FLT3 TINCR SLC4A1 BIRC5 PIK3CG BRS3 TGFB1 LACTB CD81 CXCR2 CFAP298-TCP10L MAP2K1 RALBP1 CD34 ORMDL3 FAM13A SOD1 KITLG PTK2 HYOU1 ADK BLNK ZAP70 MECP2 IL2RG IRF2BP2 GSN ERBB3 IGF2R ICAM2 S100A2 NPY STK11 CXCL1 IL13 ATF2 CDK4 MARCO PNP SFTPA1 RPA1 TUBB KCNH2 RFXAP LIMK1 RAD50 SCNN1A FCGR2B RGL3 STIM1 CFAP221 CXCL12 VPREB1 FHIT RBM5 PDE4A CCNE1 IL4 CASP8 C5AR1 INS TGFA SCUBE3 MSMB CT83 EPHX1 CAT RPGR PTEN CP SPAAR SLC17A5 SH3BP5 TTF2 SEMA3B CD40 GSTM2 CEACAM5 HRH2 CYP2F1 ZNF461 TFRC KRT19 IRF4 NEU1 CCNA2 IL12B GSTP1 CCL3 HSPA4 IGF1R XRCC5 G6PD BIRC3 ERBB2 RAF1 ICOSLG NAPSA IRF1 PGF ILK TP73 TNFRSF13B TIMP2 TYMS TIMM8A LRP1B TGFBR2 NOS2 LIG4 CREB1 BIRC7 KLF6 CYP2B6 TXN TNFRSF8 MARCKS PIK3R1 OPRM1 ABCC1 ANPEP GZMK BRCA1 IL24 MAGEA4 XDH DHPS PMCH GGPS1 EML4 CHID1 PSAP MBL2 JAK3 GPSM2 ITGB2 POSTN TPSB2 IREB2 CCN2 IL12A ADAM12 CD47 NOP56 CIRBP PSEN2 MUC7 SERPINA3 ODAD3 IL7 MET TSPAN4 LMO2 OMP IL2 NPPB MAPK14 SOD3 DCLRE1C TYMP PLAGL2 DAPK1 MYO18B GALE GMPS MDM2 GUSB RIOX2 GSTT1 CSF1 E2F1 TLR2 SPP1 MSH5 FAS VAMP7 MRE11 TSLP ITGAL APP CYP2E1 LBP CCL4 MUC3A CR1 MTOR DRC2 PPARG HMOX1 SH2D1A DCK TNFRSF10B STAT1 CCR4 MAPK8 CD86 ST3GAL6 BAD CCND1 CD36 TNFRSF17 NCAM1 BET1L ZBTB24 ATP12A CD38 ABCG2 ANXA5 GZMA TACR2 RRM1 CALCA KCNE1 MCL1 NME4 KAT2B CHRNA5 ERCC1 NDRG1 KDR ACE LEP ITGAV TATDN1 POLD1 PTGER1 PDPK1 TOP2A CD79B HLA-A CYP2S1 PRKDC DIABLO ALK ZCRB1 PLAUR C14orf132 KRT18 CRP AK2 ARCN1 ITGA4 MUC5AC FUCA1 RAC2 TAC1 IL21 CDK6 RCVRN PRKCSH TERT TMPRSS11D TOP1 CD28 PIDD1 VIP GATA3 IL2RA ACTC1 MME TMPO TIMP1 H2AX MAOB LTBR EIF2S1 OGG1 NPAT KCNQ1 IL9R KNG1 FURIN FGFR1 CCR7 ITK EFS SOD2 MUC1 TNFRSF10A GM2A CBX5 RELA SPAG1 SFTPC NFKB2 IL1A MKI67 CYP2D6 HDAC2 MAGEA3 S100A8 SLC9A3 SAT1 TP53BP1 HYDIN CD14 HPGDS HYKK CYP2J2 DDR2 TAP1 SCGB1A1 PRKN FN1 NFKBIA LTA CCL24 CELA3B CIITA ADPRH HRH1 GLA FCRL6 TNFSF13B CDH13 S100A12 HSPA9 IL18 MGMT CA9 RFX5 PI3 BCL2L1 CD3E GNPTAB STAT6 NAGLU CAMK2G SLC2A1 MYCN SELE CDKN1A DDIT4 CHRNA3 M6PR BDNF RAG2 TK1 F13B NME1 DUSP1 DNASE1 PCNA MLH1 HHIP RARB AXL FASLG MUC2 CYP3A4 STK4 CSF2 LVRN CSF3 CYCS FGFR2 STAT5A WDR48 CYP2A6 GSR BLK UCHL1 ATM COL4A3 ROS1 FCGR2C ICOS PTK2B IL5 ODAD2 RPA2 BLACAT1 FOXP3 AQP5 LEPR DNAAF11 COL20A1 NRG1 MMP8 SERPINB1 MAPK1 CCL5 NFKB1 BMP2 BTK EIF2AK2 FUT4 CYP1B1 ENO1 LALBA CXCR3 CORO1A S100A9 GK GNPTG CTSG IL3 CACNB2 IL1RN SLC5A1 CDK2 P2RX7 TNF MICAL1 COTL1 TPSAB1 HSPB1 CCR5 DNAH11 CD151 AVP MRPL28 REN H2AC18 MPO CCL17 DPP4 MMP13 RASSF1 CD40LG CCR3 SLPI NRAS ERN1 DLGAP2 GABRA2 IL6 CYP1A1 ELN TNFSF10 F2R CFTR TUSC2 JMJD6 DLEC1 PPP2R1B CRACR2B UBE2N EDN1 IFNA1 CRAT ADAM17 TNFRSF13C RAG1 SCNN1B CTNNB1 CHEK2 CDKN2A PDCD1 EPCAM FCGRT SGK1 CYBB CYS1

Column: DataSheet_1.xlsx-Schedule_5-Gene_symbol
Caption: of 161 known ingredients in PG were collected, and specific information is presented in **Schedule 1**  Click here for additional data file
Genes (144): ERN1 F2 ADRB2 MAPK3 ERBB2 DHFR RARB CD3E ICAM1 CFTR MS4A2 KLK1 TP73 CASP9 HSPB1 TMPRSS11D NR3C1 XDH PDE4D IL2 TERT FGF2 AHR SELE HMOX1 TOP2A ABCG2 SERPINE1 PLG E2F1 CDK1 CYP3A4 BAX CCNB1 HSP90AA1 HSP90AB1 IL10 FLT3 IL6 ABCC1 MAPK8 IKBKB PTK2B PRKCA CYP2D6 MDM2 MAPK1 ALK IL1B BTK MAOB CNR1 DAPK1 TTR FN1 BCL2L1 FCER2 ITGAV CD1B MMP2 JUN SLPI WRN TOP1 CDK6 MMP9 DPP4 TACR2 PRKN MMP8 IGF1R CD38 ACE PPARG VWF GSTP1 MMP3 OPRK1 NPSR1 MMP12 CD81 MCL1 BIRC5 NOS2 PTGDR2 PTGER1 PLAU CYP1A1 RRM1 G6PD BRCA1 PTGS1 IL4 GABRA2 IFNG CCND1 MMP1 MMP13 CDK2 RELA CCNE1 ADAM17 TNFRSF10B NFKB1 PARP1 CD40LG PIK3CG CYP1B1 MAOA ESR2 PTGS2 CASP8 ABCB1 HIF1A PSEN2 TLR9 NOS3 APP MME TYMS ODC1 TNF GSTM1 CTSG CYBB NFKBIA LTA4H GUSB CA9 AKR1B10 GSTM2 CFLAR OPRM1 HDAC2 CDKN1A MAPK14 NFKB2 CYP2C19 CDK4 IL13 PCNA ALOX15 ALOX5 MET
